Paper: PMC3495588
Gene lists read by software from the paper's tables and supplementary files (Rummagene). Names were converted to human gene symbols, whatever the organism studied; row order is not kept.

Column: v1.xml-TABLE_2-GeneDesig-nation
Genes (18): ACE ADD1 ADD2 AGT AGTR1 CAV1 CCKAR CCKBR CYP11B2 CYP4A11 DRD2 GRK4 NOS3 PPP2R2C SLC4A5 SNX1 SNX19 SNX5
